Gene lists read by software from the paper's tables and supplementary files (Rummagene). Names were converted to human gene symbols, whatever the organism studied; row order is not kept.

Genes (97): AARS2, ADARB1, ANXA4, APRT, ARRDC1, ATP2A2, CCDC18, CCNF, CCNG2, CFAP157, CIP2A, CLK1, CMIP, CSMD2, CUL4A, DGCR8, DKK3, DNAJC5, DUSP5, EVC2, FAM168B, FBRSL1, GOLGB1, GSPT1, IST1, ITGB4, KMT2C, L3MBTL3, LAP3, LIG1, MACF1, MAML2, MED13L, MICAL1, MLLT1, MTCL1, MYH9, MYSM1, NCALD, NCOA2, NCOA6, NDUFA10, NEIL3, NOXA1, NRF1, NUDC, NUP93, NXN, PCCA, PDCD11, PHF20, POC1A, POLE, PTPN1, PTPRK, RAB11FIP3, RAB12, RAI1, RARS2, RCC2, REC114, RHOJ, RPA1, RPL10A, RRM2, SBNO2, SCARB1, SCFD1, SEC24B, SEMA3C, SEMA5A, SERPINB6, SETD1B, SETX, SIM2, SIPA1L3, SLC30A9, SMDT1, SMOC1, SNX9, SOX13, SPARC, SPCS3, SPG7, ST13, TAF2, TBL1XR1, TMEM67, TPP2, TXNRD2, UBASH3B, USP35, VPS39, WDR59, WRN, ZBED8L, ZNF862
Column: LSA-2022-01889_TableS2.xlsx-intronicRS_site_details-Gene_name

Genes (97): AARS2, ADARB1, ANXA4, APRT, ARRDC1, ATP2A2, CCDC18, CCNF, CCNG2, CFAP157, CIP2A, CLK1, CMIP, CSMD2, CUL4A, DGCR8, DKK3, DNAJC5, DUSP5, EVC2, FAM168B, FBRSL1, GOLGB1, GSPT1, IST1, ITGB4, KMT2C, L3MBTL3, LAP3, LIG1, MACF1, MAML2, MED13L, MICAL1, MLLT1, MTCL1, MYH9, MYSM1, NCALD, NCOA2, NCOA6, NDUFA10, NEIL3, NOXA1, NRF1, NUDC, NUP93, NXN, PCCA, PDCD11, PHF20, POC1A, POLE, PTPN1, PTPRK, RAB11FIP3, RAB12, RAI1, RARS2, RCC2, REC114, RHOJ, RPA1, RPL10A, SBNO2, SCARB1, SCFD1, SEC24B, SEMA3C, SEMA5A, SEPTIN2, SERPINB6, SETD1B, SETX, SIM2, SIPA1L3, SLC30A9, SMDT1, SMOC1, SNX9, SOX13, SPARC, SPCS3, SPG7, ST13, TAF2, TBL1XR1, TMEM67, TPP2, TXNRD2, UBASH3B, USP35, VPS39, WDR59, WRN, ZBED8L, ZNF862
Column: LSA-2022-01889_TableS2.xlsx-intronicRS_site_details-ENSEMBL_ID

Genes (10): ALG13, ARL6IP4, CAPN10, POLR2E, RABL6, SLC38A7, STARD3, STK25, UBE2C, ZNF692
Column: LSA-2022-01889_TableS3.xlsx-distalRSexon_site_details-Gene_name

Paper: PMC10156609
